Paper: PMC9538974 (part 4 of 7)
Gene lists read by software from the paper's tables and supplementary files (Rummagene). Names were converted to human gene symbols, whatever the organism studied; row order is not kept.

Column: JCB_202111137_TableS2.xlsx-Lists_of_DE_genes-DE_genes_specifically_in_NAD_treated_cells_at_days_8_and_16_of_adipogenic_induction
Genes (2050): A2M AAMDC AARS1 AASS ABAT ABCA1 ABCC10 ABCC4 ABCC5 ABCD3 ABCE1 ABHD17B ABHD17C ABHD3 ABHD6 ABLIM3 ACAA1 ACAD10 ACADM ACADS ACAN ACBD3 ACLY ACOX2 ACP2 ACSF2 ACSL3 ACSL4 ACSS3 ACTA2 ACTB ACTG1 ACTN1 ACTR1B ACVR1C ACVR2A ADAM12 ADAMTS1 ADAMTS2 ADAMTS4 ADAMTS7 ADAMTSL1 ADAMTSL4 ADARB1 ADD1 ADGRA2 ADGRA3 ADH1B ADIPOQ ADIPOR2 ADK ADM ADM2 ADSS2 AEBP1 AEN AFAP1L1 AFDN AFF1 AFF2 AGA AGFG1 AGPAT5 AGTR1 AHI1 AHNAK AHNAK2 AIFM2 AK5 AKAP1 AKAP10 AKAP11 AKAP12 AKAP13 AKAP9 AKR1C2 ALAD ALCAM ALDH18A1 ALDH1A3 ALDH1L1 ALDH3B1 ALDH4A1 ALDH6A1 ALDH7A1 ALG1 ALG3 ALKBH7 ALPK2 AMD1 AMMECR1 AMOT AMOTL2 AMPD2 ANGPT1 ANGPT4 ANGPTL1 ANGPTL4 ANK2 ANKRD13A ANKRD28 ANKRD33B ANKRD35 ANKRD52 ANPEP ANTXR2 ANXA1 ANXA2 ANXA6 AP4E1 AP5B1 APBB2 APCDD1 APH1A APLN APLP1 APOB APOC1 APP AQP3 AR ARCN1 ARFGAP2 ARHGAP1 ARHGAP10 ARHGAP23 ARHGAP28 ARHGDIB ARHGEF10L ARHGEF19 ARHGEF2 ARHGEF3 ARHGEF40 ARL10 ARL6 ARL6IP5 ARPC2 ARPC5 ARPIN ARRDC2 ARRDC4 ARSI ARSK ARVCF ASAH2B ASAP3 ASH2L ASL ASPA ASPHD2 ASPN ASS1 ATAD1 ATL1 ATL2 ATP10A ATP10D ATP13A1 ATP13A3 ATP1A1 ATP1A2 ATP1B3 ATP2B4 ATP6V0A1 ATP6V0A2 ATP6V0B ATP6V1C1 ATP6V1G1 AUTS2 AVL9 AVPI1 AXIN2 AXL AZIN2 B3GALT1 B3GALT4 B3GNT2 B3GNT5 BAALC BASP1 BCAM BCAS3 BCAT2 BCL2 BCL3 BCL6 BET1 BEX4 BGN BICC1 BMERB1 BMP1 BMPER BPGM BPNT2 BRCA2 BRI3 BRIP1 BRPF3 BTAF1 BTBD2 BTBD3 BTF3 BTG1 BTN2A1 C14orf93 C19orf53 C1QTNF1 C1R C1S C1orf198 C1orf21 C1orf54 C1orf56 C2CD2L C3 C5 C5orf24 C6 C6orf132 C8orf58 C9orf72 C9orf85 CACNA1C CACNA1G CACNB2 CACNB3 CALCRL CALD1 CALHM5 CALM3 CALR CALU CAMK1D CAMK2D CAMLG CANX CAP2 CAPN1 CAPN2 CAPZB CARD10 CARMIL1 CARNMT1 CAT CAV1 CAV2 CAVIN1 CAVIN2 CAVIN3 CBX3 CBX4 CCDC102A CCDC177 CCDC22 CCDC47 CCDC80 CCDC86 CCDC97 CCL13 CCN1 CCN2 CCN4 CCN5 CCND2 CCNE1 CCNT1 CCP110 CCPG1 CCT2 CD109 CD248 CD2AP CD34 CD36 CD46 CD74 CD82 CDC14B CDC25B CDC42EP1 CDC42EP3 CDC42EP4 CDC42EP5 CDC50A CDH11 CDH13 CDH15 CDHR3 CDK14 CDK17 CDK5R1 CDK6 CDKN1A CDKN1C CDKN2B CDKN2C CEBPB CEBPG CELSR1 CELSR3 CEMIP CEND1 CEP170B CEP290 CEP41 CEP70 CEP97 CES1 CFAP69 CFD CFHR1 CFL2 CGNL1 CHAC1 CHD1 CHI3L1 CHL1 CHM CHN1 CHORDC1 CHPF2 CHRDL1 CHST1 CHST14 CHST15 CHST7 CHUK CIITA CILK1 CILP CILP2 CISD2 CKB CLCA2 CLCN3 CLCN4 CLCN7 CLDN11 CLDN23 CLGN CLINT1 CLIP3 CLIP4 CLMP CLSTN1 CLSTN2 CMAS CMKLR1 CMTM3 CMTM4 CNKSR3 CNN1 CNN2 CNN3 CNNM4 CNOT12 CNRIP1 CNTNAP1 CNTNAP2 CNTNAP3B CNTNAP4 COL11A1 COL12A1 COL16A1 COL18A1 COL1A1 COL1A2 COL21A1 COL3A1 COL5A1 COL5A2 COL6A3 COL7A1 COL8A1 COL8A2 COLGALT2 COMMD6 COMP COPRS COPZ2 COQ10B CORO1B CORO1C CORO2B CORO6 COX11 CPAMD8 CPD CPEB4 CPED1 CPM CPN2 CPNE3 CPNE7 CPPED1 CPQ CRABP2 CREB3L1 CREB5 CREBL2 CRIM1 CRIP2 CRISPLD1 CRLF1 CRTAP CRTC3 CRYAB CRYL1 CSF1 CSGALNACT2 CSPG4 CSRNP2 CSRP1 CSTPP1 CTDSP1 CTDSP2 CTDSPL CTHRC1 CTNNAL1 CTNNBIP1 CTSB CTSC CTSL CUEDC1 CUL5 CUTC CX3CL1 CYB561A3 CYB5R1 CYB5R5 CYBRD1 CYCS CYFIP2 CYLD CYP26B1 CYP27A1 CYTH3 CZIB DAAM2 DAB2IP DALRD3 DBP DCAF1 DCAF11 DCAF7 DCBLD1 DCLK1 DCLK2 DCTN1 DCTN2 DCUN1D3 DDAH1 DDAH2 DDB2 DDI2 DDIT4 DDX11 DDX21 DEPTOR DERL1 DGAT2 DGKE DGKQ DHCR7 DHFR2 DHRS3 DHX15 DHX33 DHX34 DHX37 DIXDC1 DKK1 DLAT DLG2 DLX6 DMD DNAAF2 DNAJA1 DNAJA3 DNAJB9 DNAJC10 DNER DNMBP DOCK10 DOCK11 DOK1 DPAGT1 DPEP1 DPH2 DPT DPY19L1 DPYSL3 DRAM2 DSE DSEL DSG2 DSTN DTWD2 DUSP4 DUSP5 DUSP6 DYNC1I2 DYNC2I2 DYRK3 DZIP3 E2F3 ECE1 ECM2 ECPAS EDA2R EDEM1 EDEM3 EDF1 EEF1A1 EEF1B2 EEF2 EEF2K EFEMP1 EFEMP2 EFNA1 EFNA5 EFTUD2 EGFL7 EGR3 EHBP1 EHBP1L1 EHD1 EHD2 EHD3 EIF2B1 EIF2D EIF3D EIF3F EIF3G EIF3H EIF3L EIF4E EIF5A2 ELANE ELK3 ELN ELOVL4 EMB EMD EML3 EMP3 EMX2 ENAH ENC1 ENDOD1 ENPP2 ENTPD4 EOGT EPDR1 EPHA2 EPHA3 EPHB2 EPHB6 EPHX2 EPRS1 ERBB2 ERCC4 EREG ERGIC3 ERLEC1 ERN1 ERO1A ERO1B ESD ETNK1 EVA1C EVC EVI2A EVL EXOC4 EXOSC10 EXOSC5 EYA2 EZH1 F2RL1 F3 FADS1 FADS2 FAHD2A FAIM2 FAM107A FAM110A FAM131B FAM13A FAM149A FAM174A FAM180A FAM219A FAM222A FAM234B FAM241A FAM43A FAM43B FAM91A1 FARSA FASN FASTKD1 FASTKD5 FAT3 FAT4 FAU FAXDC2 FBL FBLN1 FBLN2 FBLN5 FBLN7 FBN1 FBN2 FBXL2 FBXL7 FBXO30 FBXO38 FBXO41 FBXO42 FDFT1 FES FEZ1 FEZ2 FGD4 FGF2 FGF7 FGFR1 FGFR2 FHIP1A FHL1 FHOD3 FIBIN FICD FKBP11 FKBP5 FKBP8 FLNA FLNB FLRT3 FLVCR1 FMO4 FN1 FNDC10 FNDC4 FOXC1 FOXC2 FOXK2 FOXO3 FOXP1 FPR1 FPR2 FRG1 FRMD4A FRZB FSCN1 FST FSTL1 FSTL3 FUBP1 FUCA2 FYCO1 FZD4 FZD5 G0S2 G6PC3 GAB2 GALNT10 GALNT11 GALNT16 GAPDH GART GAS6 GASK1B GBA1 GBP1 GBP2 GBP3 GCC1 GCLM GCNT1 GDF15 GDF5 GEM GEMIN4 GFPT1 GFRA1 GGH GHITM GHR GIPC1 GLRX GLRX5 GLUL GLYATL2 GNAS GNB4 GNE GNL1 GOLM2 GOLT1B GPATCH2L GPC1 GPC4 GPD1 GPD1L GPD2 GPHRA GPM6B GPR153 GPR155 GPR161 GPR176 GPR180 GPR63 GPRC5C GPRIN1 GPX3 GRAMD2B GRHL3 GRIA1 GRIK2 GRPEL1 GRPEL2 GSN GTF2A1 GTPBP2 GTPBP4 GYG2 GZF1 H2AX HACD1 HACD4 HADH HAPLN1 HAS1 HAS2 HAUS4 HAUS5 HCFC1R1 HDAC2 HDAC5 HDAC7 HEATR3 HECW2 HERPUD1 HEY1 HGF HGSNAT HHAT HIF1A HINT3 HLA-C HLA-DOA HLA-DPA1 HLA-DPB1 HLA-DRA HLA-DRB1 HLTF HMCN1 HMGA1 HMGCR HMGXB3 HMOX1 HNMT HNRNPUL1 HOMER2 HOMER3 HP HR HS3ST2 HSD17B11 HSD17B12 HSP90AA1 HSP90B1 HSPA13 HSPA5 HSPA9 HSPB1 HSPB6 HSPB7 HSPG2 HSPH1 HYAL2 HYOU1 IARS1 IDH2 IDH3A IDI1 IER3 IFFO1 IFI27L1 IFI27L2 IFI44L IFITM3 IFT52 IGBP1 IGF1 IGF2 IGF2BP2 IGF2R IGFBP3 IGFBP4 IKBIP IL11RA IL16 IL17D IL17RE IL27RA IL7 IMPA1 IMPDH2 INHBB INKA1 INMT INPP4B INSIG1 INSRR INSYN1 INSYN2B INTS11 INTS2 INTS8 IRAG1 IRF2 IRS1 IRX2 ISLR ISM1 ISYNA1 ITGA2 ITGA5 ITGA6 ITGA7 ITGA8 ITGA9 ITGB1BP1 ITGB2 ITGB3 ITGB8 ITGBL1 ITPRIP ITPRIPL1 ITSN1 JADE1 JAM2 JAM3 JAZF1 JDP2 JMY JPH2 JUN JUNB KANK2 KAZALD1 KBTBD11 KBTBD6 KCND3 KCNK1 KCNK2 KCNK6 KCNMA1 KCTD10 KCTD12 KDM6B KIAA1217 KIAA1614 KIAA1958 KIF26B KIF3A KIF7 KLF13 KLF15 KLF16 KLF2 KLF4 KLF5 KLF6 KLHL15 KLHL2 KLHL21 KLHL24 KLHL8 KMT2D KNSTRN KPNA2 KYNU LACC1 LACTB LAMA2 LAMB1 LAMB3 LAPTM4B LARP1 LARP4 LARS1 LASP1 LAYN LBH LBP LBX2 LDAF1 LDB2 LDLR LEMD3 LEP LEPR LFNG LGALS1 LGALS12 LGALS3 LGI4 LHFPL2 LIF LIG4 LIMA1 LIMS2 LIPC LIPE LIPG LMAN1 LMAN2L LMBRD2 LMCD1 LMNA LMO3 LMO7 LMOD1 LNPK LONP1 LOX LOXL1 LOXL2 LOXL3 LPCAT1 LPCAT2 LPCAT3 LPGAT1 LPIN1 LPL LRATD1 LRFN4 LRFN5 LRIG3 LRMDA LRP12 LRP4 LRP5 LRP8 LRPPRC LRRC2 LRRC58 LRRK1 LRRN3 LRRN4CL LSAMP LSP1 LTBP2 LY6E LYPLA1 LYSMD3 MAB21L1 MACROD1 MACROD2 MAF MAFG MAGEF1 MAGEH1 MAGI2 MAGT1 MAMDC2 MAMLD1 MANF MAP1A MAP1LC3A MAP2K2 MAP2K5 MAP2K6 MAP3K3 MAP3K5 MAP3K6 MAP4 MAP9 MAPK6 MAPK8 MARCKS MARS2 MARVELD1 MASP1 MATN2 MATN3 MBD6 MBLAC2 MBOAT7 MBTPS2 MCAM MCCC1 MCM5 MCRIP1 MCTP2 MCU MDGA1 MDM2 ME1 MEAK7 MECOM MED16 MEIS3 MEST MET METRNL METTL9 MEX3D MFAP2 MFAP3L MFAP5 MGAT4B MGLL MGP MGST1 MIA2 MIA3 MICA MICU2 MICU3 MID1IP1 MIGA1 MIMS1 MIOS MLH3 MLPH MME MMP19 MMP28 MMP7 MMS19 MN1 MNS1 MOB1B MOCOS MOGS MORN2 MOSPD1 MOXD1 MPHOSPH6 MPST MPV17 MRGPRF MRM1 MRO MRPL32 MSANTD4 MSMO1 MSRB2 MSRB3 MT1E MT1F MT1M MTAP MTCL1 MTDH MTF1 MTMR11 MTMR6 MTURN MUC1 MXD4 MXRA8 MYADM MYBBP1A MYC MYG1 MYH10 MYH9 MYL12A MYL5 MYL6 MYL9 MYLK MYO10 MYO1C MYO1D MYO1E MYO9B MYOF MYORG N4BP2 NAA25 NAALADL2 NACA NAMPT NANOS1 NAPRT NARS1 NAV2 NAV3 NBL1 NBPF14 NCALD NCAM2 NCDN NCKAP1 NCLN NCOA7 NCR3LG1 NDFIP2 NDNF NDST1 NDUFAF4 NEDD9 NEK11 NES NETO2 NEXN NFASC NFATC1 NFATC4 NFIA NFIX NFKBIL1 NFYB NGF NHSL2 NIBAN1 NID1 NIPA1 NKRF NKX3-1 NLGN1 NLGN3 NOA1 NOC3L NOL6 NOLC1 NOMO1 NOMO2 NOMO3 NOP53 NOP58 NOTCH3 NPC1 NPR1 NPTXR NPY2R NR1H3 NR4A1 NRCAM NREP NSRP1 NTM NTNG1 NTNG2 NTRK2 NUDCD1 NUDT1 NUDT11 NUDT16 NUDT4 NUFIP2 NUP58 NUS1 NXNL2 NXPH3 NYNRIN OAT ODC1 OGA OLAH OLFML1 OLFML3 OMD OPA3 OPHN1 ORC4 OSBP2 OSBPL10 OSGIN2 OSMR OSR1 OSTM1 OTUD6B P2RX6 P3H4 P4HA2 P4HA3 PABPC4 PACC1 PACS1 PACS2 PAG1 PAICS PALB2 PALLD PALM PALM2AKAP2 PANK3 PAPPA PAQR3 PAQR5 PARD3B PARP4 PARPBP PARVA PBX1 PBX3 PC PCBP2 PCBP4 PCSK1 PCSK5 PDCD4 PDE10A PDE12 PDE1A PDE1C PDE3A PDE4DIP PDE5A PDE7B PDGFC PDGFRA PDIA4 PDK4 PDLIM2 PDLIM7 PDPK1 PDXDC1 PDXK PDZRN3 PEA15 PEAK1 PEAR1 PEBP1 PECAM1 PELI1 PELO PER1 PERP PFDN5 PGAP3 PGLS PGM5 PHB2 PHC2 PHF19 PHKB PHLDA2 PHLDB1 PHLDB2 PHRF1 PI4K2A PICK1 PIEZO2 PIGO PIGW PIK3C2A PIK3R1 PIKFYVE PIM1 PIM2 PIP4K2C PITPNC1 PLAC9 PLAUR PLCB4 PLCD1 PLCD3 PLCL1 PLD2 PLEC PLEKHA2 PLEKHB2 PLEKHF1 PLEKHF2 PLEKHG2 PLEKHH2 PLEKHO1 PLEKHS1 PLIN2 PLP2 PLPP1 PLPP3 PLPPR2 PLSCR1 PLXNA2 PLXNA4 PLXNB1 PLXND1 PMAIP1 PMM1 PMP22 PNMA8B PNO1 PNP PODN PODNL1 POFUT2 POFUT4 POGLUT3 POLE4 POLR1B POLR2D POLR2L POLR3A POR POSTN POU6F1 PPA1 PPARD PPAT PPFIA3 PPFIBP1 PPIC PPIF PPL PPM1E PPM1L PPM1M PPP1CB PPP1R14A PPP1R15B PPP1R1A PPP1R3G PPP2R1B PPP4R2 PPRC1 PPT1 PPTC7 PQBP1 PRAG1 PRDM1 PRDM15 PRELID3B PRELP PRG4 PRKAG2 PRKD1 PRKG1 PRKN PRKX PRMT2 PRMT2IP PRMT3 PRODH PROS1 PROSER1 PROSER2 PRPF6 PRR16 PRRC1 PRRG4 PRRX1 PRSS12 PRUNE2 PSAT1 PSD PSMC5 PSMD12 PSME4 PSMG2 PTGFR PTGIS PTGS2 PTH1R PTK2B PTMS PTPN21 PTPRN PTPRS PTRH2 PTX3 PUM3 PUS7 PVR PWP2 PXDC1 PXMP4 PYCR1 PYGL QSOX1 QSOX2 QTRT2 R3HCC1 RAB10 RAB11FIP3 RAB12 RAB23 RAB27A RAB30 RAB3GAP2 RAB40B RABGGTB RAC1 RACK1 RAD21 RAI2 RALGAPA2 RALY RAMP1 RAP2A RARS2 RASA3 RASL10B RASL11B RASSF4 RASSF9 RB1CC1 RBFOX2 RBM15 RBM3 RBMS2 RBMS3 RC3H2 RCAN2 RCL1 RCN3 RDH11 RECK RELB RELCH RELT REX1BD RFK RFLNA RFTN1 RGCC RGPD8 RGS17 RGS2 RGS3 RHBDD2 RHBDF1 RHOA RHOC RICTOR RILP RIMS4 RIN2 RIOX2 RLIG1 RMC1 RND3 RNF144B RNF149 RNF150 RNF152 RNF44 RNF6 RNMT RNPEPL1 ROBO2 ROM1 ROR1 RPA1 RPA2 RPL10 RPL10A RPL11 RPL12 RPL13 RPL13A RPL15 RPL18 RPL18A RPL19 RPL21 RPL22 RPL23 RPL24 RPL27 RPL27A RPL29 RPL3 RPL31 RPL32 RPL34 RPL35 RPL35A RPL37 RPL37A RPL38 RPL39 RPL39L RPL41 RPL6 RPL7 RPL7A RPL8 RPL9 RPLP0 RPLP1 RPLP2 RPRD1A RPS11 RPS12 RPS13 RPS14 RPS15 RPS16 RPS18 RPS19 RPS2 RPS20 RPS21 RPS23 RPS24 RPS25 RPS27A RPS3 RPS3A RPS4X RPS5 RPS6 RPS7 RPS8 RPS9 RRAS RRM2B RRN3 RSPO1 RTL5 RTL6 RTN1 RTN4RL1 RUNX1T1 RWDD1 RWDD2B RXRA S100A10 S100A11 S100A4 S100A6 S1PR3 SACK1G SACM1L SAMD1 SAMD8 SAMD9 SAMD9L SAMHD1 SAMM50 SAP30 SAP30L SAR1B SARAF SASH1 SAT1 SAV1 SBNO2 SC5D SCAMP1 SCAND3 SCARA3 SCD SCD5 SCIN SCN3A SCNM1 SCOC SCRN2 SCUBE1 SCUBE3 SDC2 SDC3 SDCBP SDE2 SDK1 SEC11A SEC11C SEC23A SEC23B SEC23IP SEC24A SEC62 SEC63 SECISBP2 SEH1L SEL1L SEL1L3 SELENBP1 SELENOI SELENOT SEMA3C SEMA3E SEMA3F SEMA4C SEMA4F SERP2 SERPINB9 SESN2 SESN3 SESTD1 SETBP1 SETMAR SFRP1 SFRP4 SFT2D1 SFXN1 SFXN3 SGCD SGIP1 SGPP1 SGSM2 SH2B3 SH3BP5 SH3D19 SH3PXD2A SH3PXD2B SH3RF2 SH3RF3 SHISA9 SHQ1 SIDT2 SIKE1 SINHCAF SIPA1L1 SIPA1L2 SIRT3 SIX1 SKIL SLC16A1 SLC16A2 SLC16A3 SLC16A4 SLC16A6 SLC16A7 SLC19A2 SLC19A3 SLC1A7 SLC20A1 SLC22A17 SLC22A5 SLC25A13 SLC25A15 SLC25A3 SLC25A37 SLC25A42 SLC25A44 SLC26A2 SLC27A3 SLC29A1 SLC2A1 SLC2A10 SLC2A12 SLC2A13 SLC2A3 SLC2A4RG SLC2A6 SLC30A1 SLC30A5 SLC30A6 SLC31A1 SLC33A1 SLC33A2 SLC35E4 SLC35G2 SLC36A4 SLC38A1 SLC38A4 SLC39A10 SLC39A14 SLC39A6 SLC39A7 SLC3A2 SLC41A1 SLC43A2 SLC43A3 SLC44A1 SLC44A2 SLC46A1 SLC4A7 SLC50A1 SLC52A2 SLC5A6 SLC66A1 SLC66A3 SLC6A15 SLC6A6 SLC6A9 SLC7A1 SLC7A11 SLC7A5 SLC9A7 SLC9A9 SLCO4C1 SLIT3 SMAD6 SMAD9 SMAGP SMARCA2 SMARCD2 SMARCD3 SMIM10 SMIM10L2B SMIM13 SMIM43 SMOC2 SMYD2 SNCAIP SNRPD2 SNTA1 SNTB2 SNX21 SNX33 SNX7 SOBP SOCS3 SOCS4 SOCS7 SORBS1 SORBS3 SORCS2 SORT1 SOWAHC SP100 SP110 SPARC SPARCL1 SPATA20 SPATS2L SPC24 SPECC1 SPHK1 SPON2 SPP1 SPRYD7 SPSB1 SPTBN4 SPTLC3 SQLE SQSTM1 SREBF1 SRFBP1 SRGAP3 SRGN SRP54 SRPK1 SRPRB SRPX2 SSBP2 SSBP3 SSH1 SSH2 SSH3 SSPN ST6GAL1 ST6GALNAC5 ST8SIA1 STARD4 STARD8 STAT2 STAT5A STAT5B STAT6 STEAP1 STEAP2 STIM1 STING1 STIP1 STK26 STON1 STON2 STRIP2 STX1A STX3 SUCO SUGP2 SULF1 SUN2 SUPT20H SUSD1 SUSD5 SUZ12 SV2A SVEP1 SVIL SVIP SYNC SYNE1 SYNE2 SYNE3 SYNGR2 SYNJ2 SYNPO SYNPO2 SYT12 SYT14 TAF13 TAGLN TAGLN2 TAP2 TARS1 TASOR2 TBC1D10A TBC1D15 TBC1D22A TBC1D4 TBX3 TCEAL3 TCEAL4 TCF19 TCF7L1 TCTN2 TDRD3 TDRP TEF TENM2 TENT4B TENT5A TENT5B TET3 TF TFAM TFDP2 TFPI TFPI2 TFRC TGFB1I1 TGFBR3 TGIF1 TGM2 THAP5 THBS1 THBS2 THNSL1 THRA THSD4 THSD7A THY1 TIAM2 TIMM8A TIMP4 TK2 TLCD2 TLN1 TMED3 TMED5 TMED7 TMEM100 TMEM106B TMEM119 TMEM132A TMEM135 TMEM150C TMEM161B TMEM170A TMEM177 TMEM181 TMEM192 TMEM200A TMEM200B TMEM204 TMEM208 TMEM217 TMEM219 TMEM237 TMEM255B TMEM263 TMEM267 TMEM268 TMEM33 TMEM38B TMEM41B TMEM43 TMEM47 TMEM64 TMEM70 TMEM8B TMF1 TMSB10 TMSB4X TMT1A TMTC1 TMTC2 TNC TNFAIP6 TNFAIP8 TNFRSF10A TNFRSF10B TNFRSF10D TNFRSF11B TNFRSF19 TNFSF9 TNIP1 TNRC6C TNS1 TNXB TOB1 TOB2 TOMM34 TOP1 TOPORS TOX TP53I11 TP53I3 TPGS1 TPM1 TPM2 TPM4 TPT1 TRABD2A TRARG1 TRIB2 TRIB3 TRIM11 TRIM13 TRIM23 TRIM8 TRIOBP TRIP6 TRMT10C TRMT61A TRNP1 TRNT1 TRO TRUB1 TSHZ1 TSHZ2 TSNAX TSPAN11 TSPAN13 TSPAN14 TSPAN18 TSPAN4 TSPAN8 TTC17 TTC19 TTC28 TTC39C TTC7A TTYH3 TUBA1A TUFT1 TUSC3 TUT7 TVP23B TXLNG TXN2 TXNIP TXNRD1 UBA52 UBA7 UBALD2 UBE2R2 UBE3B UBIAD1 UBQLN4 UBR7 UBTD2 UBTF UBXN1 UBXN2B UCHL5 UCK2 UGDH UGGT2 UHMK1 UMPS UNC13B UNC5B UNC93B1 UNG UNKL UPF3B URB2 URM1 USE1 USP10 USP13 USP18 USP35 USP45 UTP15 UXT VCAN VCL VEGFA VEGFC VEGFD VGLL3 VIM VIT VKORC1L1 VPS37A VSIR VTI1B WARS1 WARS2 WASF2 WASL WDR12 WDR36 WDR43 WDR44 WNT5A WNT5B WTIP WWOX XBP1 XIAP XPOT XPR1 XRCC1 YARS1 YIF1B YIPF4 YIPF6 YRDC YWHAH ZBED3 ZBED4 ZBTB11 ZBTB18 ZBTB21 ZBTB38 ZBTB40 ZBTB47 ZCCHC14 ZCCHC2 ZDBF2 ZDHHC2 ZDHHC21 ZDHHC3 ZDHHC8 ZEB1 ZFAND4 ZFHX4 ZFP36L2 ZFYVE21 ZFYVE27 ZMYM3 ZNF106 ZNF146 ZNF219 ZNF24 ZNF274 ZNF395 ZNF521 ZNF532 ZNF550 ZNF618 ZNF641 ZNF697 ZNF703 ZNF704 ZNF746 ZNF800 ZSCAN29 ZYX

Column: JCB_202111137_TableS2.xlsx-Lists_of_DE_genes-Unnamed_5
Genes (1956): A2M AASS ABCA7 ABCA9 ABCB9 ABCC1 ABCC10 ABCC5 ABCC9 ABCD2 ABHD14B ABHD6 ABLIM1 ABRAXAS1 ABTB3 ACAA1 ACADS ACADSB ACAN ACP6 ACSF2 ACTA2 ACTB ACTG1 ACTG2 ACVR1C ACVRL1 ADAMTS1 ADAMTS14 ADAMTS15 ADAMTS2 ADAMTS7 ADAMTSL4 ADCY3 ADD1 ADGRA2 ADGRE2 ADGRG2 ADGRL4 ADH5 ADM ADPRM ADRA1B ADRA2A ADRA2B AEN AFAP1L1 AFF2 AGA AGAP9 AGTR1 AHDC1 AHNAK AJAP1 AK4 AK5 AKAP12 AKAP17A AKAP8L AKNA ALCAM ALDH1A3 ALDH1L1 ALDH3B1 ALDH4A1 ALDH6A1 ALDH7A1 ALDOC ALG1 ALG3 ALKBH7 ALPK2 ALX4 AMIGO1 AMOT AMOTL2 AMPD2 ANAPC15 ANGPT1 ANGPT4 ANGPTL1 ANGPTL2 ANGPTL4 ANGPTL5 ANK2 ANK3 ANKH ANKRD13D ANKRD28 ANKRD52 ANKRD61 ANP32B ANPEP ANXA6 AP1G2 APBA2 APBB2 APCDD1 APEX1 APLN APLP1 APOBEC3C APOD APOL3 APOL4 APOL6 AQP3 ARB2A AREG ARHGAP21 ARHGAP22 ARHGAP23 ARHGAP28 ARHGAP39 ARHGAP6 ARHGDIB ARHGEF10L ARHGEF3 ARHGEF37 ARL10 ARL4A ARL6IP5 ARMC9 ARMCX2 ARMCX6 ARPIN ARRB1 ARRDC4 ARSI ARSJ ASAH2B ASAP3 ASIC1 ASNS ASPA ASPH ASPHD2 ASPN ASS1 ATAD3B ATF6B ATG101 ATP10A ATP10D ATP13A1 ATP13A2 ATP1B1 ATP1B3 ATP2B4 ATP5MC1 ATP6V0A2 ATP6V0B AXIN2 AZIN2 B3GALT1 B3GAT3 B3GNT2 B4GALT1 B4GAT1 BAALC BAIAP3 BBLN BCAM BCAT2 BCL2 BCL3 BEND7 BEST1 BEX4 BHLHE40 BICD1 BICDL1 BLVRB BMP6 BMP8A BMPER BNIPL BPGM BRICD5 BSN BTBD19 BTBD3 BTF3 BTG1 BTN2A1 BTN2A2 C11orf96 C14orf93 C1QTNF1 C1R C1S C1orf198 C1orf21 C1orf52 C1orf54 C2CD2L C2orf42 C3AR1 C5 C5AR2 C6orf132 C8orf34 C9orf72 CA5B CACNA1C CACNA1G CACNA2D1 CACNB2 CALB2 CALCOCO1 CALD1 CAMK1D CAMK2D CAMK2N1 CAMLG CAPN1 CAPRIN2 CARD19 CARS1 CAST CAT CAV1 CAV2 CAVIN1 CAVIN3 CBARP CBS CBX4 CCDC134 CCDC50 CCDC69 CCDC80 CCDC85A CCL26 CCNB1IP1 CCNE1 CCNG2 CCT3 CD1D CD248 CD302 CD36 CD46 CD74 CD82 CD99L2 CDC42EP1 CDC42EP5 CDC42SE1 CDC6 CDC7 CDH24 CDHR3 CDK17 CDK2AP2 CDK5R1 CDK6 CDKN1A CDKN1C CDKN2B CDKN3 CDNF CDR2L CDS1 CDV3 CEBPB CEBPD CEBPG CELF2 CELSR1 CEMIP CENATAC CENPC CENPN CENPP CEP63 CEP70 CEP85 CFAP53 CFAP70 CFD CFHR1 CFL2 CFLAR CHAC1 CHL1 CHMP3 CHORDC1 CHPF2 CHRDL1 CHST1 CHST15 CHST7 CHST8 CIITA CILK1 CKS2 CLCA2 CLCN4 CLDN11 CLEC2D CLGN CLIC4 CLIP3 CMTM3 CMTM4 CMYA5 CNN1 CNN2 CNNM3 CNNM4 CNOT12 CNR1 CNRIP1 CNTNAP1 CNTNAP2 CNTNAP3B COG1 COL10A1 COL11A1 COL12A1 COL16A1 COL18A1 COL1A2 COL21A1 COL3A1 COL4A2 COL5A2 COL6A1 COL6A3 COL7A1 COL8A1 COLEC12 COLGALT2 COMP COPZ2 CORIN CORO1C CORO2B CORO6 COX11 COX4I1 COX7A2L CPA4 CPAMD8 CPD CPEB4 CPED1 CPNE7 CPPED1 CPQ CRABP2 CREM CRIM1 CRIP2 CRLF2 CRTAP CRYAB CS CSDC2 CSGALNACT2 CSPG4 CSRNP1 CSRNP2 CSRP1 CSTF3 CTDSP1 CTIF CTNNB1 CTPS2 CTSB CUEDC1 CUL4B CUTA CUTC CXCL12 CXCL16 CXCL8 CYB5D2 CYBRD1 CYFIP2 CYP19A1 CYP26B1 CYP27C1 CYP2A6 CYP2D6 CYP2R1 CYP7B1 CYTH3 CYTL1 DAAM1 DAAM2 DAB2IP DAGLA DALRD3 DAPK2 DBP DCBLD1 DCDC1 DCLK1 DCTN2 DDAH2 DDIT3 DDIT4 DDR1 DDR2 DDX11 DDX39A DDX39B DDX60L DEDD2 DEGS2 DENND2A DEPDC7 DEXI DGKI DHCR7 DHFR DHRS3 DHRSX DHX15 DHX34 DIAPH2 DIXDC1 DLG2 DMAC2L DMD DMTF1 DNAH14 DNAH2 DNAI3 DNAJA1 DNAJA4 DNAJB9 DNAJC12 DNAJC22 DNAJC25 DNAJC3 DNASE1 DNM1 DNPH1 DOCK1 DOCK10 DOCK11 DOCK9 DOK1 DOK6 DPH5 DPH7 DPT DPYSL3 DRAM2 DSEL DSTN DTNB DTX3 DUSP23 DUSP6 DYNC1I2 DYNC2H1 DYSF E2F7 EBF1 ECHDC2 ECM2 ECPAS EDA2R EDF1 EDIL3 EDNRB EEA1 EEF1A1 EEF1B2 EEF2 EEF2K EEPD1 EFEMP1 EFNA4 EFNA5 EFNB2 EFR3B EGFR EGR1 EGR2 EHBP1 EHD2 EHD3 EIF2A EIF2D EIF2S3 EIF3D EIF3E EIF3F EIF3G EIF3H EIF3K EIF3L EIF3M EIF4A2 EIF4B EIF4G2 ELANE ELF1 ELFN1 ELK3 ELN ELOVL4 EMB ENAH ENDOD1 ENG ENO2 ENTPD4 ENTR1 EOGT EPB41L1 EPB41L4B EPDR1 EPHA3 EPHB3 EPHB6 EPHX1 ERN1 ERO1B ESD ESPL1 ETNK1 ETS1 ETV1 ETV4 EVA1A EVA1C EVL EXOC4 EXOSC4 EYA1 EYA2 F2RL2 FADS2 FAH FAHD2A FAIM FAM107A FAM110A FAM111A FAM131B FAM149A FAM171A1 FAM177A1 FAM20A FAM20B FAM20C FAM222A FAM227A FAM227B FAM43A FAM43B FAM78A FASTKD3 FAT4 FAU FBL FBLN2 FBLN5 FBLN7 FBN1 FBN2 FBXL7 FBXO16 FBXO32 FBXO42 FDFT1 FDXR FERMT2 FEZ2 FGF1 FGF7 FGFR2 FHL1 FHL2 FICD FKBP5 FLNA FLNB FLNC FLRT3 FLVCR1 FMO3 FMO4 FNDC1 FNDC4 FOLR1 FOS FOSL1 FOXO1 FOXO6 FPR1 FRAS1 FRMD3 FRMD4A FRY FRZB FSTL3 FTL FUCA1 FXR1 FYCO1 FZD2 G6PC3 GABARAPL1 GALNT1 GALNT15 GALNT18 GALNT3 GALNT9 GAPDH GAS1 GASK1B GBE1 GBP1 GBP2 GCH1 GDAP2 GDF15 GDF7 GDPD1 GFPT2 GFRA1 GGH GHR GLCE GLI2 GLIPR1 GLRX GLUL GLYATL2 GMPR2 GNB4 GNG2 GOLGA6L9 GOLGA8A GOLGA8B GOLM1 GOT2 GP1BA GPC6 GPD1L GPHRA GPM6B GPR155 GPR157 GPR161 GPR173 GPR180 GPR68 GPR88 GPRIN1 GPX3 GRAMD1B GRAMD1C GRB14 GRIA1 GSDMB GSKIP GSN GSS GSTK1 GSTO1 GSTT2B GSTZ1 GUSB GYG2 H1-0 H2AC25 H2AZ2 H2BC15 H2BC18 H2BC5 H3C10 HACD1 HACD4 HADHA HAP1 HAS1 HAS2 HAUS1 HAUS5 HBEGF HDAC5 HDAC7 HEATR3 HEBP1 HECW2 HEMK2 HERC5 HERPUD1 HES1 HES6 HEXIM1 HGF HHAT HIF1A HIF3A HK2 HLA-C HLA-DMB HLA-DOA HLA-DPA1 HLA-DRA HLA-F HLF HLTF HM13 HMCN1 HMGA1 HMGXB3 HNMT HNRNPA1 HNRNPD HNRNPUL1 HOMER1 HOXA10 HOXB2 HPCAL1 HR HS3ST2 HS3ST3B1 HSD17B11 HSP90AA1 HSP90B1 HSPA13 HSPA4L HSPA5 HSPB1 HSPB6 HSPB7 HSPG2 HTR7 HTRA3 HYAL2 HYOU1 IBSP IDH2 IDS IER2 IER3 IER5 IFI27L1 IFI6 IFITM10 IFT52 IGBP1 IGF1 IGF2BP2 IGFBP3 IGFBP4 IGFBP5 IKBIP IL11RA IL16 IL17D IL17RC IL17RE IL18BP IL18R1 IL1R1 IL21R IL4R IL7 IMPA2 IMPDH1 IMPDH2 INA INHBB INO80C INTS15 IPO13 IPO5 IQSEC2 IRAG1 IRF3 IRF7 ISLR ISM1 ISYNA1 ITGA1 ITGA10 ITGA2 ITGA3 ITGA8 ITGA9 ITGB3 ITIH5 ITM2C ITPRIP ITPRIPL1 JADE1 JAG1 JAM2 JAM3 JDP2 JPH2 JPT1 JUN JUNB JUP KANK2 KAZN KCNA4 KCND3 KCNG1 KCNG2 KCNK2 KCNK6 KCNMA1 KCNQ5 KCNS2 KCTD10 KCTD13 KCTD20 KCTD21 KDM7A KHDC4 KIAA1614 KIAA1671 KIF6 KIF7 KIRREL1 KITLG KLF15 KLF16 KLF3 KLF6 KLF9 KLHL17 KNSTRN KRI1 KRT16 KRT17 KYNU LACTB LAMA2 LAMA4 LAMB1 LAMC1 LANCL3 LAPTM4B LAPTM5 LASP1 LAT2 LBH LBP LCA5L LDB2 LDHA LDHD LDLRAD2 LENG9 LEP LEPR LETMD1 LGALS1 LGALS8 LGALSL LGI3 LGI4 LHPP LIF LIMK2 LIMS2 LIN7A LMAN2L LMBR1L LMCD1 LMNA LMO3 LMOD1 LNP1 LNPEP LOX LOXL1 LOXL2 LOXL3 LPAR1 LPCAT2 LPL LRFN4 LRFN5 LRIG3 LRMDA LRP1B LRP4 LRPAP1 LRRC2 LRRC37B LRRC4 LRRC8B LRRN3 LRRN4CL LRWD1 LSAMP LTBP2 LTBP4 LUC7L LVRN LY6E LYRM1 LYRM4 LYSMD2 LYVE1 MACROD1 MACROD2 MADD MAGED1 MAGEF1 MAGEH1 MAGI2 MAK MAMDC2 MAML2 MAMLD1 MAN1A1 MAN2B1 MAN2B2 MANF MANSC1 MAOA MAP1B MAP1LC3A MAP2K2 MAP2K6 MAP4 MAP4K3 MAP7D2 MAPK11 MAPK8IP3 MARCKS MASP1 MATN3 MATR3 MBD6 MBNL1 MBNL2 MBNL3 MBOAT7 MCAM MCCC1 MCM5 MCOLN1 MCOLN2 MCOLN3 MCTP2 MDFI MDGA1 MECOM MED16 MEGF10 MEGF8 MEIS2 MEIS3 MET METRNL MFAP5 MFGE8 MFSD12 MGAT4B MGLL MGME1 MGMT MGP MIA2 MICA MICAL1 MICAL2 MICALL2 MICB MID1 MKX MLH3 MLLT11 MLPH MMD MMP13 MMP15 MMP28 MMS19 MN1 MNT MOB1A MOGS MON1A MOXD1 MPDU1 MPZ MRAP2 MRGPRF MRNIP MRO MRPL17 MRPL49 MRPS27 MSI2 MSMO1 MSRA MSRB1 MSRB3 MT1X MT2A MTFMT MTURN MTUS1 MUC1 MXRA8 MYADM MYL3 MYL5 MYL6 MYL9 MYLK MYO10 MYO1C MYO1D MYOF MYOM1 MYORG NAALADL2 NACA NAGK NANOS1 NAP1L1 NAPSA NAV2 NAV3 NBPF11 NCALD NCAM2 NDNF NDRG4 NDST1 NDUFA11 NDUFB5 NECAB1 NECAB3 NECTIN1 NES NEXN NFASC NFATC4 NFIA NFKBIE NFKBIZ NGF NGFR NHERF1 NHSL3 NID1 NINJ1 NINL NIPA1 NKD2 NKX3-1 NLE1 NLGN1 NLN NLRP2 NMT1 NOB1 NONO NOP53 NOPCHAP1 NPC1 NPIPA1 NPR1 NPR3 NPTX2 NPTXR NPY2R NR1D2 NRBP2 NRCAM NRP1 NRXN3 NSA2 NT5C3B NTM NTNG1 NTNG2 NTRK2 NUCKS1 NUDT1 NUDT11 NUDT16 NUDT4 NXN NXPH3 NYNRIN OAF OAS1 OASL OGG1 OLAH OLFM1 OLFML2B OMD OPHN1 OPLAH ORC4 ORMDL1 OS9 OSBP2 OSBPL1A OSBPL6 OSBPL9 OSMR OSR2 OXA1L P3H1 P3H4 PABPC1 PABPC1L PABPC4 PACC1 PACSIN3 PAK3 PALLD PALM PAM16 PANK4 PAPSS2 PARD3B PARP4 PARVA PARVG PBX1 PC PCBP4 PCDH18 PCDHGA2 PCDHGA4 PCDHGB2 PCDHGB3 PCDHGB5 PCDHGC5 PCOLCE2 PCSK1 PCSK5 PCYT2 PDE1A PDE1C PDE3A PDE4B PDE5A PDE7A PDE7B PDE9A PDGFRA PDIA4 PDLIM1 PDLIM2 PDLIM5 PDLIM7 PDZRN3 PDZRN4 PEAK1 PEAR1 PEBP1 PECAM1 PENK PEX11A PFDN5 PFKP PGAP3 PGD PGM5 PHB2 PHC1 PHC2 PHETA1 PHF14 PHF19 PHKB PHLDA1 PHLDB2 PHOSPHO1 PI4K2A PIAS3 PICK1 PID1 PIDD1 PIGZ PIK3R1 PIM2 PIR PITPNC1 PLA2G15 PLA2R1 PLAAT4 PLAC9 PLAT PLAUR PLCD1 PLCD3 PLCL2 PLD2 PLEKHA2 PLEKHF1 PLEKHF2 PLEKHG2 PLEKHH2 PLK3 PLOD2 PLPP1 PLPP3 PLPP4 PLPP5 PLPPR2 PLPPR3 PLS1 PLXNA1 PLXNA4 PLXNB1 PLXNB2 PLXND1 PM20D1 PMAIP1 PMEPA1 PMM1 PMPCB PNKP PNMA8A PNMA8B PNP PNPLA3 PODN PODXL POFUT2 POGLUT3 POLD2 POLG2 POLR1B POLR1E POLR3A POMC POMT2 POU6F1 PPARD PPARG PPARGC1A PPDPF PPFIBP1 PPL PPM1D PPM1E PPM1K PPM1M PPP1CB PPP1R13B PPP1R14A PPP1R14C PPP1R1A PPP1R3G PPP1R9B PPP2R5A PPT1 PRAG1 PRDM16 PRELP PREX1 PREX2 PRKAA2 PRKAG2 PRKCSH PRKD1 PRKG1 PRKN PROCR PRODH PROS1 PRPF3 PRPF6 PRR11 PRRG1 PRRT3 PRRX1 PRUNE2 PRXL2C PSAT1 PSD PSMG2 PTCH2 PTEN PTGR3 PTH1R PTK2B PTN PTPN11 PTPN21 PTPRE PTPRN PTPRU PTTG1 PTTG1IP PTX3 PVR QPRT QRICH2 QSOX1 QSOX2 RAB12 RAB30 RAB35 RAC2 RACK1 RAD21 RAD23B RALGAPA2 RANGAP1 RAP1B RAP2A RASIP1 RASL10B RASSF9 RBFOX2 RBL2 RBM12 RBM14 RBM3 RBMS3 RBMX RBMX2 RCAN2 RCC2 RECK RECQL4 REEP4 RELT REV3L REX1BD RFLNA RFTN1 RFTN2 RFX8 RGS2 RGS20 RHBDD2 RHBDF1 RHBDF2 RHOBTB1 RHOJ RHOQ RHOU RHPN1 RHPN2 RIMKLB RIMS4 RIPOR3 RITA1 RMDN1 RNASEH1 RNASET2 RNF144A RNF144B RNF149 RNF19A RNF212 ROCK2 ROR1 RORB RPA1 RPL10 RPL10A RPL11 RPL12 RPL13 RPL13A RPL14 RPL15 RPL18 RPL18A RPL19 RPL22 RPL23 RPL24 RPL27 RPL27A RPL28 RPL29 RPL3 RPL31 RPL32 RPL34 RPL35 RPL35A RPL37 RPL37A RPL38 RPL39 RPL4 RPL41 RPL5 RPL6 RPL7 RPL7A RPL8 RPL9 RPLP0 RPLP1 RPN1 RPS11 RPS12 RPS14 RPS15 RPS16 RPS18 RPS19 RPS2 RPS20 RPS23 RPS24 RPS25 RPS27A RPS27L RPS29 RPS3 RPS3A RPS4X RPS5 RPS6 RPS6KA1 RPS7 RPS8 RPS9 RPSA RPUSD4 RRAGB RRAS RRAS2 RRM2B RSL1D1 RSL24D1 RSPH3 RSRP1 RTL6 RTN1 RTN2 RTN4RL1 RUNX1 RWDD1 RWDD2B RWDD4 RXRA S100A10 S100A13 S100P SAA1 SAMD12 SAMD4A SAMD9L SAMHD1 SARAF SARDH SASH1 SAV1 SBNO2 SC5D SCAMP5 SCAND3 SCARA3 SCARA5 SCCPDH SCD5 SCG5 SCIN SCN2A SCN3A SCN8A SCRN2 SCUBE1 SCUBE3 SDK1 SDR42E1 SEC11C SEC31B SEC61A2 SECISBP2 SEL1L3 SEMA3E SEMA3G SEMA4A SEMA7A SEPHS1 SERINC2 SERINC5 SERPINB9 SERPINE1 SERPINE2 SERPINF1 SERPINI1 SESN3 SESTD1 SETBP1 SETMAR SFRP1 SFRP4 SFXN5 SGCB SGCD SGK1 SH2B3 SH3BGRL SH3BGRL3 SH3BP5 SH3D19 SH3PXD2A SH3RF2 SIDT2 SIGLEC15 SIPA1L2 SIRAL1 SIX1 SKIL SLC12A9 SLC13A3 SLC14A1 SLC15A4 SLC16A1 SLC16A3 SLC16A4 SLC16A9 SLC1A3 SLC1A7 SLC20A1 SLC22A17 SLC22A5 SLC25A1 SLC25A19 SLC25A3 SLC25A37 SLC25A4 SLC25A43 SLC25A6 SLC26A4 SLC27A1 SLC27A3 SLC29A3 SLC2A12 SLC2A3 SLC2A4RG SLC2A8 SLC30A3 SLC35A2 SLC35E4 SLC38A12 SLC38A2 SLC38A4 SLC39A10 SLC39A14 SLC39A3 SLC3A2 SLC43A1 SLC43A2 SLC43A3 SLC44A2 SLC45A4 SLC4A4 SLC4A8 SLC50A1 SLC52A2 SLC60A2 SLC66A1 SLC66A3 SLC67A2 SLC68A1 SLC7A10 SLC7A14 SLC7A5 SLC9A7 SLC9A9 SLCO4C1 SLFN11 SLIT3 SLPI SMAD6 SMARCA1 SMARCA2 SMARCD2 SMARCD3 SMG5 SMG9 SMIM29 SMIM43 SMO SMOC1 SMOX SMPD3 SMS SMTN SMYD2 SNAI2 SNCAIP SNPH SNTA1 SNTB2 SNX19 SNX21 SNX29 SOBP SOCS2 SORBS3 SORCS2 SORT1 SOX5 SP140L SPARCL1 SPATA31H1 SPATA6 SPATS2 SPC24 SPECC1 SPEG SPHK1 SPON1 SPON2 SPRY4 SPTBN4 SQLE SQOR SRGN SRPK1 SRPRB SSBP2 SSC5D SSH2 SSH3 SSPN ST3GAL5 ST6GALNAC5 ST7 ST8SIA4 ST8SIA5 STAMBPL1 STARD7 STARD8 STAT4 STAT5A STAT5B STAT6 STEAP3 STIM2 STIP1 STK17A STK17B STK36 STK38 STK39 STMN2 STN1 STON1 STRIP2 STS STX12 STX1A STX3 STXBP4 STXBP5 STXBP6 SUGP2 SUN2 SUSD1 SUSD2 SUSD5 SV2A SVEP1 SYBU SYN1 SYN2 SYNC SYNE2 SYNE3 SYNGR2 SYNJ2 SYNPO2 SYT14 TAC1 TAF1C TAGLN TAGLN2 TALDO1 TAP1 TAP2 TARS1 TATDN1 TBC1D2 TBC1D22A TBC1D24 TBC1D4 TCEAL3 TCEAL4 TCF7L1 TCN2 TDRKH TEF TENM2 TENM4 TENT5A TENT5B TET3 TF TFB1M TFDP2 TFPI TFPI2 TGFB1 TGFB1I1 TGFBI TGFBR3 TGIF1 TGM2 THBS1 THEM6 THG1L THNSL1 THRA THRB TIAM1 TIAM2 TIGAR TIMP1 TIMP4 TLCD2 TLNRD1 TM4SF1 TM4SF20 TM7SF3 TMCC2 TMCO4 TMEM100 TMEM106C TMEM120B TMEM132A TMEM150C TMEM170A TMEM171 TMEM200B TMEM205 TMEM25 TMEM255B TMEM38A TMEM41B TMEM43 TMEM47 TMEM63B TMEM64 TMEM70 TMEM8B TMOD1 TMOD3 TMT1A TMT1B TNC TNFAIP6 TNFRSF10A TNFRSF10B TNFRSF10C TNFRSF10D TNFRSF11B TNFRSF12A TNFRSF19 TNFRSF1B TNIP1 TNRC6C TNS1 TNS3 TNXB TOB2 TOMM34 TOMM7 TOP1 TOP2A TOR1B TOR4A TOX TOX2 TP53I11 TPBG TPM1 TPM2 TPM4 TPT1 TRAM1 TRAPPC14 TRARG1 TREM2 TRIB1 TRIB2 TRIM13 TRIM62 TRIM68 TRIR TRMU TRNP1 TRO TRPM3 TRPM4 TRPV4 TSGA10 TSHZ1 TSHZ2 TSKU TSPAN1 TSPAN13 TSPAN14 TSPAN15 TSPAN18 TSPAN31 TSPAN8 TTC19 TTC28 TTC39C TUBA1A TUBB TUFT1 TUSC3 TUT7 TVP23B TXN2 TXNIP TXNRD3 TYK2 TYMP TYRO3 TYSND1 UACA UBA52 UBAP1L UBE2H UBE2T UBOX5 UBTD2 UBXN1 UBXN2A UBXN2B UHRF2 ULBP1 ULBP2 ULBP3 ULK3 UNC5B UNC5C UNC93B1 UNG UPP1 UQCRB URM1 USE1 USP13 USP16 USP46 USP53 UTRN UXS1 VAMP2 VCAM1 VCAN VCL VDR VEGFA VEGFC VEGFD VGLL3 VIM VIPR1 VIT VMP1 VPS51 VSIR VWA5A WARS1 WARS2 WASF2 WASF3 WDCP WDR35 WDR62 WHRN WNT5A WNT7B WNT9A WWOX WWTR1 XBP1 XPA XPNPEP2 XPNPEP3 XYLT1 YBEY YDJC YIPF2 YWHAG ZBED3 ZBTB11 ZBTB18 ZBTB38 ZBTB47 ZDBF2 ZDHHC13 ZDHHC2 ZDHHC9 ZEB1 ZEB2 ZFAND4 ZFHX4 ZFP36L2 ZFYVE27 ZHX3 ZMYND19 ZNF121 ZNF133 ZNF160 ZNF211 ZNF26 ZNF274 ZNF277 ZNF280B ZNF322 ZNF385D ZNF395 ZNF423 ZNF439 ZNF440 ZNF469 ZNF503 ZNF518B ZNF550 ZNF581 ZNF618 ZNF641 ZNF662 ZNF692 ZNF697 ZNF703 ZNF704 ZNF710 ZNF75A ZNF772 ZNF785 ZNF786 ZNF83 ZNF84 ZNF841 ZNF843 ZNF852 ZNF862 ZSWIM6 ZXDC ZYX
